Source: Rummagene, which extracts columns of genes from supplementary tables. Genes are given as human symbols even where the study used another organism, and not in the table's order.

Genes (6): ACKR2, CENPX, DIO2, DIO3, MAB21L3, UBA7
Column: ijerph-19-14672.pdf-1-Unnamed_0

Paper: PMC9690798
